Paper: PMC9729304 (part 16 of 25)
Gene lists read by software from the paper's tables and supplementary files (Rummagene). Names were converted to human gene symbols, whatever the organism studied; row order is not kept.

Column: 41467_2022_35043_MOESM8_ESM.xlsx-ACI_Control_cluster0-gene
Caption: cell expressing G2/M cell cycle phase markers (G2/Mhigh) or progenitor-like cells expressing alveolar markers (Elf**5**)  Supplementary Dataset 5
Genes (1055): ACAA2, ACACB, ACKR3, ACLY, ACP3, ACSL1, ACSM3, ACTA1, ACTA2, ACTB, ACTG1, ACTG2, ACTN1, ACTN4, ACTR3, ADAMTS1, ADAMTS2, ADAMTS4, ADAMTS5, ADAMTSL4, ADD1, ADD3, ADGRA3, ADGRL2, AFAP1, AFDN, AHNAK, AHR, AJUBA, AKAP12, AKAP9, AKR1B1, AKT3, ALCAM, ALDOA, ALDOC, ALPL, AMOTL1, AMOTL2, ANGPTL4, ANKRD13C, ANKRD50, ANTXR1, ANXA1, ANXA4, ANXA5, ANXA6, AOC3, API5, APOE, APP, APPL2, AQP5, AR, AREG, ARF3, ARFGEF3, ARG1, ARHGAP20, ARHGAP21, ARHGAP42, ARHGAP5, ARHGAP8, ARHGEF10, ARHGEF25, ARHGEF5, ARID5A, ARPC1A, ARPC1B, ARRDC4, ASB2, ATF3, ATP1A1, ATP1B1, ATP2A2, ATP2B1, ATP2B4, ATP5MC2, ATP6V0E1, ATP6V1B1, ATP6V1B2, ATP6V1E1, ATRN, ATRNL1, AXL, AZIN1, B4GALT5, BACE2, BAIAP2, BAIAP2L1, BASP1, BAZ2B, BCHE, BHLHE40, BIRC3, BLTP3B, BMP7, BMPR1A, BNIP2, BOK, BPGM, BRMS1, BSPRY, BST2, BTN1A1, C1R, C4B, CABCOCO1, CACNA2D1, CADPS2, CALD1, CALM1, CALM2, CALML3, CALU, CAMK2D, CAMK2N1, CAMK4, CAP1, CAPG, CAPZB, CARHSP1, CAV1, CAV2, CAVIN1, CAVIN2, CAVIN3, CCDC107, CCDC136, CCDC88C, CCN1, CCN2, CCND1, CCND2, CCSER1, CCT2, CD14, CD164, CD164L2, CD24, CD320, CD44, CD47, CD63, CD82, CD9, CD99, CDC14A, CDC42, CDC42EP3, CDC50B, CDH13, CDK14, CDK5RAP2, CDKN1A, CDKN1B, CDKN1C, CDO1, CDR2, CEBPB, CEBPD, CEMIP2, CEP70, CEP85L, CFI, CFL1, CFL2, CGN, CGNL1, CHD2, CHI3L1, CHST1, CIRBP, CISH, CITED1, CKAP4, CKB, CLCA1, CLCN3, CLDN3, CLDN4, CLDN7, CLDN8, CLIC4, CLSTN1, CLTA, CLU, CMSS1, CMTM8, CNN1, CNP, CNPY2, CNST, COBL, COL12A1, COL16A1, COL17A1, COL18A1, COL2A1, COL4A1, COL4A2, COL4A4, COL4A5, COL5A2, COL6A1, COL6A2, COL7A1, COMT, COPZ2, COTL1, COX5A, CP, CPNE8, CRB3, CREB3L4, CREB5, CRIM1, CRIP2, CSN1S1, CSN3, CSRP1, CST3, CTDSPL, CTIF, CTNNA1, CTNNAL1, CTSA, CTSB, CTSC, CTTNBP2NL, CX3CL1, CXCL1, CXCL12, CXCL14, CXCL16, CXCL2, DAB2, DACT3, DAG1, DAPK1, DBI, DBN1, DCDC2, DCLK1, DDAH2, DDIT4, DDT, DEK, DENND2B, DGCR6, DIP2C, DKK3, DLL1, DMD, DNAJA1, DNAJB4, DNAJC10, DNAJC8, DOCK8, DPEP1, DPYSL3, DSC2, DSG2, DSP, DST, DSTN, DUOX1, DUSP1, DUSP14, DUSP3, DUSP6, DUSP7, DYNC1LI2, DYNLL1, DYNLRB2, DYRK3, DZIP1L, ECI1, EEF1A1, EEF1B2, EEF1D, EEF1G, EEF2, EFHD2, EFNB1, EGR2, EHBP1L1, EHD2, EHD4, EHF, EID1, EIF2S3, EIF3G, EIF3H, EIF3K, EIF3M, EIF4A1, EIF4B, EIF4E3, EIF4G3, ELF3, ELF5, EMP1, ENC1, ENPP3, EPB41L2, EPCAM, EPS15, ERBB3, ERBIN, ERMP1, ESR1, ESRP1, ETHE1, ETS2, ETV5, EVA1B, EVA1C, EVPL, EXT1, EZR, F11R, F3, FABP5, FAM184A, FAM20C, FASN, FAT1, FAU, FBLIM1, FBN1, FBN2, FBXL22, FBXO32, FDPS, FER, FERMT1, FERMT2, FEZ1, FGF1, FGFR1, FGFRL1, FHDC1, FHOD3, FILIP1L, FKBP9, FLNA, FLNC, FMOD, FNDC1, FNDC5, FOS, FOSB, FOSL1, FOXN3, FRK, FRMD6, FST, FSTL1, FSTL3, FTH1, FUCA1, FURIN, FUT8, FZD1, G0S2, GADD45B, GADD45G, GALNT18, GALNT2, GAPDH, GARIN4, GAS1, GAS7, GATA3, GDF15, GFUS, GGH, GHR, GJA1, GKAP1, GLS2, GLUL, GM2A, GNG13, GOLGA4, GOLGB1, GOLIM4, GOLM2, GP2, GPC4, GPM6B, GPR155, GPSM2, GPX1, GPX8, GSN, GSTA4, GSTP1, GTF2F2, H1-4, H1-5, H3-3B, H4C2, HACD1, HAS2, HBEGF, HDGFL3, HEG1, HNRNPA1, HOMER2, HOOK1, HOPX, HS6ST1, HSDL2, HSP90AA1, HSP90AB1, HSPA2, HSPA5, HSPA8, HSPB1, HSPB6, HSPB8, HSPD1, ICA1, ICAM1, ID2, ID4, IDH1, IER5, IFRD1, IGBP1, IGFBP2, IGFBP5, IGFBP7, IL33, IL4R, IL6, ILK, IMPDH2, INHBB, IQGAP2, IRAG1, IRF1, IRS2, IRX3, IRX4, ISG20, ITGA6, ITGA8, ITGB1, ITGB4, ITGB6, ITM2B, ITPRID1, IVNS1ABP, JADE1, JAM2, JAM3, JOSD2, JUN, JUND, KANK1, KCNK1, KCNMA1, KCTD1, KCTD4, KIF13A, KIF5B, KIT, KLF4, KLF7, KLHDC8B, KLHL23, KLHL42, KLK8, KRT14, KRT15, KRT17, KRT18, KRT23, KRT5, LAD1, LALBA, LAMA5, LAMB1, LAMB3, LAMC1, LAMC2, LBP, LDHA, LEFTY1, LGALS1, LGALS7, LGALSL, LGMN, LGR4, LHFPL6, LIMS2, LIX1L, LMNA, LMO1, LMO7, LMOD1, LPL, LRBA, LRIG3, LRP6, LRRC8C, LSR, LTBP2, LTBP4, LUZP1, MACF1, MAEA, MAFB, MAGI1, MAGI2, MAGI3, MAL2, MAN2A1, MAP1B, MAP3K20, MAP4, MAP7, MAP7D1, MAPKAPK2, MAPKAPK3, MBNL2, MCAM, MDFIC, MDK, MDM2, ME1, MED21, MERTK, MFSD6, MGP, MGST1, MGST3, MIA, MICAL2, MICAL3, MID1, MIDEAS, MLPH, MME, MMP2, MPST, MPZL2, MSN, MSRB1, MSRB3, MT-ATP6, MT-CO1, MT-CO2, MT-CO3, MT-CYB, MT-ND3, MT-ND6, MT2A, MTCL1, MUC15, MXRA7, MXRA8, MYADM, MYB, MYH10, MYH11, MYL12A, MYL6, MYL9, MYLK, MYO5C, MYOF, NACA, NAP1L3, NBL1, NCALD, NDRG1, NDRG2, NDUFB9, NECTIN1, NECTIN2, NEDD4, NEDD4L, NEDD9, NET1, NEXN, NFE2L2, NFIL3, NFKB1, NFKBIA, NFKBIZ, NHERF1, NIBAN1, NIBAN3, NID1, NKTR, NME3, NOCT, NOP53, NPAS2, NPC2, NPDC1, NPM1, NPTN, NR1D2, NR1I4, NRP1, NT5E, NUAK1, NUCB2, OAT, OCLN, OGFRL1, OGT, OLAH, OSR1, OTOS, OXTR, P2RX4, P4HB, PABPC1, PABPC4, PABPN1, PAFAH1B3, PALM2AKAP2, PAPSS1, PARD6G, PARVA, PAWR, PBXIP1, PCDH7, PCP4, PDCD4, PDE4B, PDE5A, PDGFB, PDK4, PDLIM1, PDLIM3, PDLIM4, PDLIM5, PDLIM7, PDPN, PEA15, PEG3, PER2, PER3, PERP, PFKP, PFN1, PGAM1, PGM5, PHB1, PHLDA1, PHLDA3, PHLDB1, PHLDB2, PIK3C2A, PITPNA, PJA2, PKIB, PLA2G12A, PLAAT3, PLAC8, PLAT, PLEC, PLEKHA4, PLEKHF1, PLET1, PLIN2, PLK3, PLOD2, PLPP1, PLPP2, PLS3, PLSCR1, PMP22, PNISR, PNRC1, PODXL, POF1B, POPDC2, POSTN, PPFIBP1, PPIL4, PPL, PPM1L, PPP1CA, PPP1CB, PPP1R12A, PPP1R12B, PPP1R12C, PPP1R14A, PPP1R14B, PPP2R3A, PPP3R1, PRAG1, PRDX1, PRDX6, PREX2, PRKCA, PRLR, PRNP, PRR27, PRR7, PRSS22, PRSS23, PSAP, PSMA3, PSMB9, PSMD1, PSMD7, PSME1, PTBP3, PTGDS, PTGES, PTGFRN, PTMS, PTN, PTPN1, PTPN11, PTPRF, PTPRT, PXDC1, PXN, QSOX1, RAB11FIP1, RAB17, RAB20, RAB21, RAB27A, RAB2A, RAB32, RAB3D, RAB5IF, RAB6A, RACK1, RAD18, RAI14, RASEF, RASGRP3, RASL11A, RASL12, RASSF3, RASSF4, RASSF8, RB1, RBBP6, RBBP7, RBBP8, RBMS2, RBPMS, RCAN1, RECQL, RELL1, RELN, REXO2, RFLNB, RGCC, RHEB, RHOC, RHOJ, RHOQ, RHOT1, RHOV, RHPN2, RIMS2, RNASET2, RND1, RND3, RNF144B, RNF19A, RPL10, RPL10A, RPL11, RPL12, RPL13, RPL13A, RPL14, RPL15, RPL17, RPL18, RPL18A, RPL19, RPL22L1, RPL23, RPL23A, RPL24, RPL26, RPL27, RPL27A, RPL28, RPL29, RPL3, RPL30, RPL31, RPL32, RPL34, RPL35, RPL36, RPL36A, RPL36AL, RPL37A, RPL39, RPL4, RPL41, RPL5, RPL6, RPL7, RPL9, RPLP0, RPLP1, RPS10, RPS11, RPS12, RPS15, RPS15A, RPS16, RPS17, RPS18, RPS2, RPS20, RPS21, RPS23, RPS24, RPS25, RPS27, RPS27A, RPS28, RPS29, RPS3, RPS3A, RPS4X, RPS5, RPS7, RPS8, RPSA, RRAGA, RRAS, RRBP1, RSRP1, RSU1, RTN4, RYR3, S100A10, S100A11, S100A6, SAMD4A, SBSN, SCARA3, SCARB1, SCG5, SCHIP1, SCNN1B, SCNN1G, SCX, SDC1, SDF2, SEC11C, SEMA3C, SEMA5A, SERPINE1, SERTAD4, SESN2, SESN3, SFN, SFR1, SFRP1, SH2D4A, SH3D19, SHANK2, SHROOM3, SLC12A2, SLC14A1, SLC16A1, SLC1A1, SLC20A1, SLC25A25, SLC25A4, SLC2A4, SLC30A4, SLC34A2, SLC38A2, SLC3A2, SLC44A1, SLC45A3, SLC6A14, SLK, SLMAP, SMAGP, SMARCA1, SMARCA2, SMARCC2, SMIM22, SMOC2, SMTN, SNAI2, SND1, SNORC, SNRPD2, SOCS3, SOCS5, SORBS1, SORBS2, SORT1, SPARC, SPATS2L, SPECC1, SPEG, SPHK1, SPINT1, SPTAN1, SPTBN2, SPTLC3, SREBF1, SRSF6, SSPN, ST13, ST14, ST3GAL4, STARD10, STMN1, STRBP, STX16, STXBP3, SULF2, SVIL, SYNJ2BP, SYNM, SYNPO2, TACC2, TAF10, TAGLN, TAGLN2, TALDO1, TANK, TAS1R2, TBC1D9, TC2N, TEAD1, TECR, TENM2, TES, TF, TFAP2C, TFRC, TGFB1I1, TGFB3, TGFBR3, TGM2, THBS1, THRSP, TIMM13, TIMP1, TIMP2, TIMP3, TIMP4, TIPARP, TJP2, TLCD4, TLL1, TLN1, TMCC3, TMED3, TMED9, TMEM123, TMEM150C, TMEM200C, TMEM254, TMEM37, TMEM41A, TMEM47, TMEM63B, TMOD3, TMPRSS2, TMSB4X, TNFRSF11A, TNFRSF12A, TNFRSF21, TNFSF10, TNFSF13, TNRC18, TNS1, TPD52, TPM1, TPM2, TPT1, TRAF4, TRIM2, TRIM29, TRIO, TRIOBP, TRMT6, TRPS1, TSC22D1, TSHZ2, TSPAN12, TSPAN2, TSPAN3, TTC3, TTC7A, TUBA1A, TUBB, TUBB4B, TUBB6, TWSG1, TXNIP, UBA52, UBE2H, UBLCP1, UCP2, ULK1, UNC5B, UPK1B, UQCRH, URI1, VAV3, VCAN, VCL, VDAC1, VDR, VEGFA, VEZF1, VIM, VSIR, VTCN1, VWA1, WDFY2, WDR1, WEE1, WFDC2, WLS, WNT11, WNT4, WNT5B, WNT6, WWTR1, XBP1, XDH, XPO1, YBX3, YWHAE, YWHAH, YWHAQ, ZBTB38, ZBTB43, ZFAND2A, ZFP36L1, ZFP36L2, ZFP91, ZMYND8, ZYX

Column: 41467_2022_35043_MOESM8_ESM.xlsx-ACI_Control_cluster1-gene
Caption: cell expressing G2/M cell cycle phase markers (G2/Mhigh) or progenitor-like cells expressing alveolar markers (Elf**5**)  Supplementary Dataset 5
Genes (916): ACAA2, ACACB, ACLY, ACSL1, ACSM3, ACTA1, ACTA2, ACTG1, ADAMTS1, ADAMTS3, ADD3, ADGRA3, ADGRG1, AEBP1, AKAP12, AKR1B1, ALCAM, ALDH2, ALDH7A1, ALDOC, ANGPTL4, ANKH, ANKRD11, ANKRD13C, ANO3, ANTXR1, ANXA1, ANXA2, ANXA4, APLP2, APOE, AQP5, AR, AREG, ARF3, ARFGEF3, ARG1, ARHGAP20, ARHGAP21, ARHGAP8, ARID5A, ARIH1, ARL13B, ARL5B, ARL6IP5, ARPC1A, ARPC1B, ARRDC4, ART4, ASAP1, ATAD2, ATF3, ATF4, ATP1A1, ATP1A2, ATP1B3, ATP5MC2, ATP6V0C, ATP6V1B1, ATP6V1B2, AXL, AZIN1, B3GNT2, BAG3, BAIAP2, BAIAP2L1, BARX2, BASP1, BCHE, BCKDHB, BCL2L11, BCL6, BGN, BHLHE40, BIRC2, BLTP3B, BPTF, BRD1, BRMS1, BSPRY, BST2, BTG2, BTN1A1, BZW1, C1R, C1S, C4B, CABCOCO1, CACNA2D1, CADPS2, CAMK2N1, CAMK4, CANX, CAPG, CAPZB, CARHSP1, CAT, CAVIN1, CCDC107, CCDC50, CCDC88A, CCDC88C, CCL2, CCN1, CCN2, CCND1, CCNL1, CCPG1, CD14, CD164, CD164L2, CD200, CD24, CD302, CD320, CD63, CD82, CDC50B, CDO1, CDR2, CEBPB, CEBPD, CEMIP2, CFAP298, CFI, CFL1, CGN, CGNL1, CHAC1, CHD1, CHD7, CHMP4C, CHST1, CHURC1, CIRBP, CITED1, CITED2, CKB, CLCA1, CLCN3, CLDN3, CLDN4, CLDN7, CLDND1, CLIC1, CLTA, CLU, CMPK1, CMTM8, CNN3, CNP, CNPY2, COBL, COL16A1, COL17A1, COL2A1, COL4A2, COL4A4, COL9A1, COL9A2, COMT, COPB1, COQ10B, COX5A, CP, CPT1A, CRB3, CREB3L4, CREB5, CREBBP, CREM, CRISPLD2, CSN1S1, CSN3, CSNK1A1, CSRNP1, CST3, CST6, CTNNAL1, CTSB, CTSC, CTSH, CUL3, CXCL12, CXCL2, DAAM1, DAB2, DACH1, DAPK1, DCLK1, DDIT4, DDT, DDX3X, DDX5, DECR1, DGKI, DHRS4, DIP2C, DIPK2A, DKK3, DLK2, DLL1, DNAH11, DNAJB1, DOCK1, DOCK8, DPEP1, DSC3, DST, DUOX1, DUSP1, DUSP6, DUSP8, ECI1, EDNRA, EEF1A1, EEF1G, EEF2, EFR3A, EGFL6, EGFR, EGR1, EGR2, EHBP1, EHD4, EHF, EIF1, EIF2S3, EIF3H, EIF3M, EIF4A1, EIF4B, EIF4G2, EIF4G3, ELF3, ELF5, EMP2, ENAH, ENG, ENPP3, EPAS1, EPCAM, EPS15, ERBB3, ERRFI1, ESRP1, ETV5, EVA1B, EVPL, EXPH5, EXT1, EZR, F11R, F3, FAM184A, FAM20C, FASN, FAT1, FBLN2, FBN1, FBXO11, FDPS, FERMT1, FERMT2, FGF1, FGFR1, FGFRL1, FHOD3, FKBP1A, FLNB, FLOT1, FOS, FOSB, FOSL1, FOXC1, FOXN3, FOXO1, FRMD6, FRYL, FST, FSTL1, FUCA1, FURIN, FUS, FXYD3, G0S2, GADD45A, GADD45B, GALNT7, GARIN4, GAS1, GAS6, GASK1B, GATA3, GCC2, GDF15, GEM, GFUS, GGH, GGTA1, GJA1, GLS, GOLGB1, GOLIM4, GOLM2, GP2, GPCPD1, GPX4, GRB14, GSTA4, GSTP1, H1-2, H1-4, H3-3A, H3-5, H4C2, HBEGF, HDGFL3, HES1, HEXIM1, HGF, HIBADH, HIF1A, HINT2, HK1, HMGN2, HMOX1, HNRNPD, HNRNPDL, HNRNPF, HNRNPU, HOMER2, HOOK1, HOPX, HS6ST1, HSDL2, HSP90AB1, HSPA13, HSPA1B, HSPA2, HSPH1, HTRA1, HUNK, HUWE1, ICA1, ICAM1, ID2, ID4, IDI1, IER5, IFITM3, IGBP1, IGFBP2, IGFBP5, IGSF10, IL33, IL6, IL6R, INHBB, INTS6, IQGAP1, IQGAP2, IRS2, IRX3, ISG20, ITGA1, ITGA6, ITGA8, ITGB1, ITGB6, ITM2B, ITPR1, ITPRID1, JAG2, JAM2, JAM3, JDP2, JMJD1C, JMY, JUN, JUND, KANK1, KCNH1, KCNQ5, KCTD14, KIDINS220, KIRREL1, KIT, KITLG, KLC3, KLF13, KLF4, KLF6, KLF7, KLHL29, KMT2A, KMT2E, KRT14, KRT17, KRT18, KRT19, KRT23, KRT5, KRT7, KRT8, LAD1, LALBA, LAMA1, LAMB1, LAMC2, LAMTOR2, LASP1, LBP, LDHA, LEFTY1, LGALS1, LGALS3, LGALS7, LGMN, LHFPL6, LIFR, LIMA1, LMNA, LMO1, LMO4, LMO7, LMOD1, LONRF3, LPAR1, LPIN2, LPL, LRBA, LRP1, LRP12, LRP6, LRRC8D, LRRFIP1, LSR, LTBP2, LUZP1, MAGI3, MAL2, MAN1A1, MAN2A1, MAP1B, MAP1LC3A, MAP3K2, MAPK14, MAPKAPK2, MAPKAPK3, MAPRE1, MARCKS, MAT2A, MATR3, MCTP2, MDK, MDM2, MED13L, MEF2A, MERTK, MFSD6, MGST1, MGST2, MGST3, MIA, MICOS10, MIEN1, MIER1, MLPH, MME, MMP2, MPRIP, MPST, MPZL2, MRPL54, MRPS33, MSN, MSRB3, MT-ATP6, MT-CO1, MT-CO2, MT-CO3, MT-CYB, MT-ND3, MT-ND4, MT1M, MT2A, MTFR2, MUC15, MUSTN1, MVB12B, MYB, MYC, MYCBP2, MYD88, MYLK, MYO5B, MYO5C, MYO6, MYOF, NABP1, NACA, NASP, NAXD, NCALD, NCOA7, NCOR2, NDRG1, NECTIN1, NECTIN2, NEDD9, NEXN, NF1, NFAT5, NFE2L2, NFIA, NFIL3, NFKB1, NFYB, NHERF1, NHSL1, NNAT, NOP53, NOTCH1, NPDC1, NPM1, NRG1, NRG2, NRP1, NT5E, NTN1, NTRK3, NUCB2, NUDT2, NUDT4, OAZ1, OCLN, OLAH, OSMR, OXA1L, P3H2, P4HA1, P4HB, PABPC4, PALM2AKAP2, PAQR6, PARD3, PARD6G, PAWR, PCDHGC3, PCF11, PCLO, PCM1, PCNA, PCP4, PDCD4, PDE4B, PDE7A, PDGFA, PDIA3, PDK4, PDLIM4, PDPN, PDZD2, PEG3, PELO, PERP, PFDN1, PGF, PHACTR2, PHB1, PHLDA3, PHLDB1, PIK3CB, PIK3R1, PKD2, PKIB, PLA2G12A, PLA2R1, PLAAT3, PLAC8, PLCB4, PLD5, PLEKHF1, PLET1, PLIN2, PLK2, PLK3, PLP2, PLPP1, PLPP2, PLPP3, PLSCR1, PLXDC2, PLXNB2, PMEPA1, PODXL, POF1B, POGLUT1, POSTN, PPFIBP1, PPIL4, PPL, PPM1L, PPP1CA, PPP1R12A, PPP4R2, PPP4R3A, PRAG1, PRDX2, PRELP, PREX2, PRKCA, PRLR, PRNP, PROCR, PROS1, PRR27, PRSS22, PSMB9, PTBP3, PTGDS, PTGES, PTGES3, PTPRF, PTPRM, PTPRZ1, PURB, PXDC1, QSOX1, RAB11FIP1, RAB17, RAB20, RAB25, RAB32, RAB3D, RAB5IF, RAB6A, RACK1, RALBP1, RASA1, RASEF, RASL10A, RASL11A, RASSF1, RBM8A, RBP1, RBPMS, REEP5, RELN, RERE, RFLNB, RGS2, RHEB, RHOV, RHPN2, RIPK1, RNASET2, RND1, RNF10, RNF19A, RNH1, ROBO2, ROCK2, RPL10, RPL10A, RPL11, RPL12, RPL13, RPL13A, RPL14, RPL15, RPL17, RPL18, RPL18A, RPL23, RPL23A, RPL24, RPL26, RPL27A, RPL28, RPL29, RPL31, RPL32, RPL35, RPL36, RPL36A, RPL36AL, RPL39, RPL4, RPL41, RPL5, RPL6, RPLP0, RPLP1, RPS11, RPS12, RPS15, RPS15A, RPS16, RPS17, RPS18, RPS2, RPS20, RPS21, RPS24, RPS27L, RPS28, RPS29, RPS3A, RPS7, RPS8, RPSA, RRAGA, RRBP1, RSBN1, RUNX1, RYBP, S100A10, S100A11, S100A6, S100B, SASH1, SCARB1, SCARB2, SCD5, SCG5, SCNN1B, SCNN1G, SDF2, SEC61B, SEC63, SEMA3C, SEMA5A, SERF2, SERINC5, SERPINB5, SERPINB9, SERPINE2, SERTAD1, SESN2, SESN3, SF1, SFR1, SFRP2, SGK1, SH2D4A, SH3GLB1, SHANK2, SHROOM3, SIK1, SKIL, SLC14A1, SLC1A1, SLC20A1, SLC25A25, SLC2A1, SLC30A4, SLC34A2, SLC38A2, SLC39A14, SLC3A2, SLC41A1, SLC43A2, SLC45A3, SLC66A2, SLC6A14, SLC6A6, SLC7A11, SLC7A2, SLC7A5, SLC8A1, SMAD7, SMAGP, SMAP1, SMARCA2, SMARCA5, SMCHD1, SMIM22, SMIM3, SMTN, SND1, SOBP, SOCS3, SOCS5, SOD2, SORBS1, SORBS2, SORT1, SOX9, SPARC, SPECC1, SPEN, SPHK1, SPINT1, SPRED1, SPRY1, SPTBN2, SREBF1, SRGAP3, SRSF5, SSR4, ST14, ST3GAL1, STAG1, STAP2, STARD10, STAT3, STEAP4, STON2, STRBP, STRN3, STX16, SUCO, SVIL, TACC1, TAF10, TAFA5, TALDO1, TANC1, TAOK3, TAX1BP1, TBC1D9, TBX3, TC2N, TENM2, TF, TFAP2B, TFAP2C, TGFB3, TGFBR3, THBS1, THRSP, THSD7A, TIAM1, TIMM13, TIMP1, TIMP2, TIMP3, TINAGL1, TIPARP, TLCD4, TLL1, TLN1, TM4SF1, TMCC3, TMED9, TMEM150C, TMEM200C, TMEM47, TMOD3, TMPO, TMPRSS2, TMSB4X, TNFRSF11B, TNFRSF12A, TNFRSF1A, TNFRSF21, TNFSF10, TNRC6A, TNS1, TNS3, TOMM20, TOP1, TP63, TPM1, TPM2, TPM4, TRAPPC6A, TRIB3, TRIM2, TRMT6, TRPS1, TSHZ2, TSPAN3, TTC28, TUBA1A, TUBA1B, TUBB6, TXNIP, TXNRD1, U2AF1, UBA52, UBE2S, UCP2, UGT1A1, ULK1, UNC119B, UQCRH, USP37, VAV3, VDAC1, VEZF1, VIM, VPS13C, VPS37B, VSIR, VTCN1, WEE1, WFDC2, WIF1, WIPF1, WNT4, WNT5B, WSB1, XBP1, XDH, YWHAE, ZBTB10, ZBTB20, ZBTB43, ZFAND5, ZFHX3, ZFP36L1, ZFP36L2, ZMIZ1

Column: 41467_2022_35043_MOESM8_ESM.xlsx-ACI_Control_cluster2-gene
Caption: cell expressing G2/M cell cycle phase markers (G2/Mhigh) or progenitor-like cells expressing alveolar markers (Elf**5**)  Supplementary Dataset 5
Genes (919): ABCA1, ACAA2, ACACB, ACLY, ACO2, ACOT1, ACP3, ACP6, ACSL1, ACSL4, ACSM3, ACTA1, ACTA2, ACTB, ACTG2, ADAMTS17, ADAMTS18, ADAMTS9, ADD3, ADGRG1, ADGRL2, AEBP1, AFAP1, AFDN, AGPAT4, AGRN, AHNAK, AKAP12, AKR1B1, ALCAM, ALDH2, ALDOA, ALDOC, ALPL, ANGPTL4, ANKH, ANO1, ANXA1, ANXA11, ANXA2, ANXA4, APOE, APPL2, AQP5, AR, ARC, AREG, ARF3, ARF5, ARFGEF3, ARG1, ARG2, ARHGAP8, ARL5B, ARL6IP5, ARPC1A, ARPC1B, ASAH1, ATE1, ATF3, ATP1B3, ATP2A2, ATP2B4, ATP5F1A, ATP5F1B, ATP5F1E, ATP5MC1, ATP5MC2, ATP5MC3, ATP5ME, ATP5MG, ATP5PD, ATP5PO, ATP6V1B1, ATP6V1B2, ATRN, AZIN1, B2M, B3GNT2, BACE2, BAIAP2, BAIAP2L1, BARX2, BASP1, BCHE, BCL2L11, BCL3, BGN, BIRC3, BRI3, BRICD5, BSPRY, BST2, BTN1A1, C1GALT1, C1S, C4B, CABCOCO1, CADPS2, CALD1, CALR, CALU, CAMK2G, CAP1, CAPG, CAPN6, CAPZB, CARHSP1, CAVIN1, CAVIN3, CBFB, CCDC107, CCDC47, CCDC50, CCDC88A, CCDC88C, CCL2, CCND1, CCND2, CCNI, CCPG1, CD164, CD200, CD24, CD302, CD44, CD81, CD82, CDC42EP3, CDC50B, CDCP1, CDH13, CDH3, CDK14, CDKN1A, CDKN1C, CDO1, CEBPD, CEMIP2, CFAP298, CFI, CFL1, CGN, CGNL1, CHD7, CHI3L1, CHKA, CHMP4C, CHST1, CHSY1, CIB2, CIRBP, CITED1, CITED2, CKB, CLCA1, CLCN3, CLDN3, CLDN4, CLDN7, CLDN8, CLIC1, CLU, CMTM5, CMTM7, CMTM8, CNN1, CNOT12, COBL, COL11A2, COL12A1, COL14A1, COL17A1, COL18A1, COL2A1, COL4A1, COL4A2, COL5A2, COL7A1, COL9A1, COL9A2, COL9A3, COMT, COPB1, COTL1, COX17, COX4I1, COX5B, COX6A1, COX6C, COX7A2L, COX8A, COXFA4, CPD, CPE, CPM, CPNE3, CPNE8, CRB3, CREB3L4, CREB5, CRISPLD2, CRLF1, CRYAB, CSAD, CSN1S1, CSN3, CSRP1, CST3, CTBP2, CTDSPL, CTHRC1, CTNND2, CTSB, CTSC, CTSH, CXCL1, CXCL12, CXCL16, CXCL2, DAB2, DACT1, DACT3, DAG1, DAPK1, DCLK1, DDIT4, DDX41, DEPTOR, DEXI, DGKI, DGKZ, DIP2C, DLK1, DMD, DNAJA1, DNAJB1, DOCK1, DOCK8, DPEP1, DSC3, DST, DSTN, DTNB, DUOX1, DUSP1, DUSP8, DZIP1, ECI1, EDF1, EDNRA, EGFL6, EGR2, EHBP1, EHD4, EHF, EID1, EIF2AK2, EIF3F, EIF4A2, EIF4E3, ELF3, ELF5, EMID1, EMILIN1, EMP1, EMP2, ENAH, ENG, ENO1, ENOX1, ENPP3, ENTPD1, EPAS1, EPB41L2, EPCAM, EPHA4, EPS15, ERAP1, ERRFI1, ESRP1, ETS1, ETS2, ETV1, ETV5, EVL, EVPL, EZR, F11R, FAM13B, FAM13C, FAM184A, FAM20C, FAM3C, FASN, FAT1, FBLIM1, FBLN2, FBN1, FBXL22, FDPS, FERMT2, FGF1, FGFRL1, FILIP1L, FJX1, FKBP9, FLNA, FLNB, FMOD, FNDC7, FOS, FOSB, FOXN3, FRK, FRYL, FST, FSTL1, FTH1, FUS, FXYD3, FYN, G0S2, GARIN4, GASK1B, GATA3, GCC2, GDA, GDF15, GKAP1, GLUL, GNA13, GNG13, GOLM2, GP2, GPM6B, GPNMB, GPX1, GPX8, GRB14, GSN, GSS, GSTA4, GSTP1, GTF2F2, GTF2I, H1-2, H1-4, H4C2, HACD1, HBEGF, HES1, HIBADH, HIF1A, HIVEP3, HK1, HMOX1, HNRNPA1, HOOK1, HOPX, HS3ST1, HSDL2, HSP90AA1, HSP90AB1, HSPA1B, HSPA5, HSPA8, HSPB8, HSPH1, HTRA1, ID2, ID4, IDH2, IDH3A, IDI1, IER3, IER5, IFI30, IFITM1, IFITM3, IFRD1, IGF2R, IGFBP2, IGFBP3, IGFBP4, IGFBP5, IL17B, IL33, INHBB, IQGAP1, IQGAP2, IRAG1, IRF1, IRF2BP2, IRF6, IRX3, IRX4, ISG20, ITGA1, ITGA2, ITGA6, ITGA8, ITGAV, ITGB1, ITGB6, ITM2B, ITPKC, ITPR1, ITPRID1, JAG1, JAG2, JAM3, JMY, JOSD2, JUN, JUNB, JUND, JUP, KANK1, KANK4, KCNIP4, KDELR3, KIF13A, KIF13B, KIRREL1, KIT, KITLG, KLC3, KLF3, KLF6, KLHL29, KRT14, KRT15, KRT18, KRT19, KRT23, KRT5, KRT7, KRT8, LAD1, LALBA, LAMA1, LAMA5, LAMB1, LAMB2, LAMC1, LAMP1, LBP, LCP1, LDHA, LDHB, LDLR, LEFTY1, LGALS3, LGALS7, LGALSL, LGMN, LHFPL6, LIMA1, LIX1L, LMO1, LMO7, LMOD1, LPAR1, LPIN2, LPL, LRBA, LRP1, LRRC8C, LRRC8D, LRRN1, LSR, LTBP2, MACROH2A2, MAFF, MAGED2, MAGI3, MAL2, MAN2A1, MANF, MAP1B, MAP1LC3A, MAP2, MAP3K8, MAP4, MAP4K3, MAP7, MARCKS, MARCKSL1, MATN2, MDH1, MDK, MDM2, MEF2A, MEF2C, MEGF10, MERTK, METTL9, MFSD6, MGARP, MGLL, MGST1, MGST3, MIA, MIA2, MICALL1, MIEN1, MLKL, MLPH, MME, MMP16, MMP2, MOCS2, MPRIP, MSN, MSRB1, MSRB3, MT-CO1, MT2A, MTSS1, MTUS1, MUC15, MVP, MXD4, MYB, MYH11, MYL6, MYL9, MYLIP, MYLK, MYO5B, MYO5C, MYO6, MYOF, NAV2, NCALD, NDRG1, NDRG2, NDUFA11, NDUFAB1, NDUFB10, NDUFB11, NDUFB5, NDUFB8, NDUFB9, NDUFC1, NDUFV2, NECTIN1, NECTIN2, NEDD4, NET1, NEXN, NFE2L1, NFKBIA, NFKBIZ, NFYB, NIBAN1, NID1, NNAT, NPAS2, NPC2, NPDC1, NPM1, NR1D1, NR4A1, NR4A2, NREP, NRG1, NRG2, NRIP1, NRP1, NRTN, NSMCE4A, NT5E, NTN1, NTRK3, NUCB2, NUDT4, OAT, OCLN, OGFRL1, OLAH, OLFM2, OLFML2A, OSR1, OXCT1, PALM2AKAP2, PAPSS1, PARP14, PCDHGC3, PCLO, PDE7A, PDGFA, PDGFC, PDIA3, PDLIM7, PDPN, PDZD2, PEBP1, PEG3, PELI1, PER3, PEX11A, PFKFB3, PFKP, PFN1, PGF, PHB1, PHLDA1, PHLDA3, PHLDB2, PIK3CB, PKIB, PLA2G12A, PLA2R1, PLAAT3, PLAC8, PLCB4, PLCE1, PLET1, PLK3, PLOD1, PLPP1, PLPP3, PLS3, PLSCR1, PLTP, PLXDC2, PLXNB2, PMEPA1, PNRC1, PODXL, POF1B, POGLUT1, POMGNT1, POPDC2, POSTN, PPFIBP1, PPIA, PPL, PPM1L, PPP1R12A, PPP1R14A, PRAG1, PRDX4, PRDX5, PRELP, PREX2, PRICKLE2, PRKRA, PRLR, PRNP, PRR27, PRSS22, PSAP, PSAT1, PSMB10, PSMB9, PSME1, PTBP3, PTGDS, PTMS, PTPN1, PTPRF, PVR, PXDN, QSOX1, RAB11FIP1, RAB17, RAB20, RAB25, RAB32, RAB3D, RAB5IF, RAI14, RALBP1, RASEF, RASL10A, RB1, RBFOX2, RBP1, RBPMS, RCL1, RCN2, RECQL, RELL1, RELN, REXO2, RFLNB, RHOB, RHOJ, RHOV, RHPN2, RIDA, RILPL1, RIN2, RNASET2, RND1, RNF19B, ROBO2, RPL10A, RPL15, RPL22L1, RPL5, RPLP1, RPN1, RPRML, RRAS, RRBP1, RTN4, S100A10, S100A11, S100A6, S100B, SAT1, SBNO2, SBSN, SCARA5, SCARB1, SCD5, SCG5, SCNN1B, SCNN1G, SDC4, SDHD, SEMA3A, SEMA3C, SEMA3D, SEMA6D, SERINC5, SERPINB5, SERPINE2, SERPINH1, SESN2, SFN, SFR1, SFRP2, SH2D4A, SH3GLB1, SHANK2, SHROOM3, SHTN1, SLC12A2, SLC14A1, SLC1A1, SLC25A3, SLC25A4, SLC2A1, SLC2A4, SLC30A4, SLC34A2, SLC39A14, SLC43A2, SLC44A1, SLC45A3, SLC6A14, SLC7A3, SLC7A5, SLK, SLMAP, SMAD7, SMAGP, SMAP1, SMARCA2, SMARCC2, SMARCE1, SMIM22, SNAI2, SND1, SNORC, SNRPD2, SNRPE, SNTB1, SNX18, SOBP, SOCS1, SOD2, SORBS1, SORT1, SOSTDC1, SPARC, SPART, SPATS2L, SPEG, SPINT1, SPINT2, SPRED1, SPRY1, SPTBN1, SPTBN2, SQSTM1, SRC, SREBF1, SRGN, SRSF3, SRSF5, ST14, ST3GAL4, ST6GALNAC2, STARD10, STAT3, STK39, STMN1, STON2, STX16, SVIL, SYNM, TACC1, TAF10, TAGLN, TAGLN2, TANC1, TAOK3, TASP1, TAX1BP1, TBX3, TC2N, TENM2, TES, TF, TFRC, TGFB1I1, TGFB3, TGFBR3, TGM2, TGOLN2, THRSP, TIAM1, TIMM13, TIMP1, TIMP2, TIMP4, TINAGL1, TIPARP, TJP2, TLCD4, TLL1, TLN1, TLN2, TMBIM4, TMCC3, TMED10, TMED9, TMEM123, TMEM150C, TMEM200C, TMEM47, TMEM59, TMEM59L, TMOD3, TMPRSS2, TMSB10, TMSB4X, TNFRSF12A, TNFSF10, TNS1, TNS3, TOB1, TOMM20, TP63, TPD52, TPD52L1, TPM1, TPM2, TPM4, TRIB1, TRIL, TRIM2, TRIM29, TRIOBP, TRMT6, TRPS1, TSPAN18, TSPAN2, TSPAN3, TSPO, TTC28, TTC3, TUBA1A, TUBA4A, TUBB2A, TUBB4B, TUBB6, TWIST1, TXN, TXNDC17, UBC, UGT1A1, UNC80, UPK1B, UQCRFS1, UQCRH, VCAN, VCL, VDAC2, VIM, VLDLR, VMP1, VPS13C, VPS37B, VTCN1, WEE1, WFDC2, WIPF1, WLS, WNT4, WNT5B, WNT6, XBP1, XDH, YBX3, ZBED3, ZBTB43, ZC3H12A, ZFAND2A, ZFHX4, ZFP36, ZMIZ1, ZMYND8
